Paper: PMC3080027
Gene lists read by software from the paper's tables and supplementary files (Rummagene). Names were converted to human gene symbols, whatever the organism studied; row order is not kept.

Column: v1.xml-Table_1-Symbol
Genes (20): ADAMTS1, ADAMTS13, ANOS1, COL12A1, COL7A1, COL8A1, ECM1, FN1, ITGA7, ITGA8, ITGAV, ITGB3, ITGB4, LAMA1, MMP13, MMP8, SPARC, SPP1, THBS2, THBS3
